Gene lists read by software from the paper's tables and supplementary files (Rummagene). Names were converted to human gene symbols, whatever the organism studied; row order is not kept.

Genes (8): C12orf57 C2 C3 C4A C5 C6 C7 C9
Column: srep42980-s2.xls-supp3-Supplementary_Table_3_List_of_somatic_coding_mutations_identified_by_exome_sequencing_from_the_Discovery_set
Caption: Supplementary Tables

Genes (302): ABCA7 ABCB8 ABHD16A ACSM6 ADARB2 ADGRV1 AFF4 AGR2 AHNAK AMBRA1 AP2M1 ARMCX4 ARMCX6 ASAP2 ASPG ASTN1 ASXL1 ATF5 ATM ATP9A BAG3 BAIAP2L1 BHLHE23 BPNT2 BPTF BRINP3 C1D C6 C8B CACNA1C CACNA1E CACNA2D3 CARMIL2 CATIP CATSPERT CC2D1A CCDC87 CCNH CD1D CDX2 CEACAM4 CELF4 CENPF CFAP47 CFB CHIC1 CHKB CHRM2 CHST2 CLIP4 CMAS CMTM1 CMTR2 CNTNAP5 COL6A2 COL9A2 COPS4 CPS1 CRACR2A CROCC CRTC1 CSMD2 CSPG5 CTC1 CTNNA3 CYB5B DBH DERL2 DISP2 DKC1 DLGAP2 DLL1 DMD DOCK11 DONSON DRC3 DYRK3 E2F2 EBF4 EFR3A EIF3A ELAPOR2 ELF3 ELL EPB41L1 ERG EYS FAT4 FBN1 FBXO11 FBXW7 FEN1 FLCN FNDC5 FOXB2 FRMD7 GAL3ST4 GALNT17 GAREM2 GARIN4 GFOD2 GIGYF2 GIMD1 GIP GJA10 GLI4 HAPLN2 HCN1 HCN4 HMCN1 HNRNPF HTT HYDIN IBTK IL17RA IL7R IMPG2 INO80D ITPR2 JAML KCNH7 KCNN3 KCTD16 KDM2B KHDC4 KIAA1328 KIAA2013 KLHL29 KMT2A KMT2C KMT5B KRT10 KRTAP25-1 LAMC1 LHX2 LPIN3 LRRC4B LRRC66 LRRC7 LRRC8C LRRIQ1 LRRTM4 MACF1 MAGEA6 MAGEC2 MAGEC3 MAN2A1 MAP7D2 MAZ MB MCTP2 MDN1 MED12 MEGF6 MEOX2 METTL4 MGA MINK1 MLXIPL MOCS1 MRAS MTG2 MTNAP1 MYH1 MYO1G MYOM3 N4BP1 NANOS3 NAV3 NEUROD4 NIBAN2 NIN NIPA2 NLRP6 NOTCH2 NOTCH4 NPAS3 NR4A2 OR5B2 ORC5 OXCT1 PAOX PATL2 PATZ1 PCDH8 PCDHGA3 PCMT1 PDE11A PDE1C PDE4DIP PHF10 PHKA1 PHLDA1 PHLDB2 PI15 PIDD1 PIF1 PLA2R1 PLCG1 PLCH1 PLCH2 PLXNA2 PLXNB3 POLR1A POMT2 PORCN PPARD PPFIA2 PPP1R15A PPP1R3B PRKCZ PRMT2 PRUNE2 PRX PTPRQ PTRH1 PVALB PXDNL RABL6 RADIL RASGRP1 RBM10 RBM44 RELCH RNASE3 RPL24 RRAD RUFY3 RYR1 S1PR3 SACK1C SACK1E SAFB2 SBF1 SCAP SCN1A SCN2B SCO1 SCO2 SEC63 SEMA6D SF3B3 SHROOM2 SHROOM4 SIGLEC12 SIPA1L2 SLC26A8 SLC39A1 SLC45A3 SORCS3 SORT1 SP8 SPATA18 SPIN4 SPMAP1 SPNS3 SPON2 SRM SSPN SULT1C3 SUSD5 SYDE1 SYNJ1 SYNPO2L SYT8 TAF12 TAF4 TBKBP1 TF TIMELESS TMED2 TMEM132E TMEM35A TNK2 TP53 TRAF3 TRIM15 TRPM5 TUBB6 UNKL USP8 UTRN VIRMA VSIR VTCN1 VWC2 WDR87 WFS1 WHRN ZBED8 ZBTB47 ZC3H7B ZFHX2 ZFHX4 ZGLP1 ZIC1 ZNF180 ZNF526 ZNF616 ZNF835 ZSCAN21 ZSWIM8
Column: srep42980-s2.xls-supp3-Unnamed_8
Caption: Supplementary Tables

Genes (6): C12orf57 C3 C4A C6 C7 C9
Column: srep42980-s2.xls-supp4-Supplementary_Table_4_Validated_somatic_variants_identified_by_exome_sequencing_from_the_Discovery_set
Caption: Supplementary Tables

Genes (28): ATM CC2D1A CDX2 ELL ERG FBXO11 FBXW7 FEN1 FOXB2 IL7R KMT2A LAMC1 MAGEC2 MED12 N4BP1 NOTCH2 NR4A2 PATZ1 PHLDA1 PLA2R1 PLCG1 PLXNA2 PORCN PPARD PPP1R15A PRKCZ TP53 TRAF3
Column: srep42980-s2.xls-supp4-Unnamed_1
Caption: Supplementary Tables

Genes (44): ATF5 ATM CC2D1A CDKN2A CDX2 CHRNE DLL1 E2F2 EGFR EIF3A ELL ERG FBXO11 FBXW7 FEN1 FOXB2 IL7R KLLN KMT2A KRAS LAMC1 MAGEC2 MED12 MINK1 N4BP1 NAV3 NLRP6 NOTCH2 NR4A2 PATZ1 PDE11A PHLDA1 PIK3CA PLA2R1 PLCG1 PLXNA2 PLXNB3 PPARD PPP1R15A PRKCZ PTEN TAF4 TP53 TRAF3
Column: srep42980-s2.xls-supp_7-Unnamed_4
Caption: Supplementary Tables

Genes (10): DLL1 EGFR NLRP6 NOTCH2 PIK3CA PLA2R1 PLXNB3 PPP1R15A PRKCZ TP53
Column: srep42980-s2.xls-supp8-Unnamed_2
Caption: Supplementary Tables

Genes (37): ATF5 ATM CC2D1A CDKN2A CDX2 DLL1 E2F2 EGFR ELL ERG FBXO11 FEN1 FOXB2 KMT2A KRAS LAMC1 MAGEC2 MED12 MINK1 N4BP1 NAV3 NLRP6 NOTCH2 PDE11A PHLDA1 PIK3CA PLA2R1 PLCG1 PLXNA2 PLXNB3 PPARD PPP1R15A PRKCZ PTEN TAF4 TP53 TRAF3
Column: srep42980-s2.xls-supp9-Unnamed_1; srep42980-s2.xls-supp9-Unnamed_8
Caption: Supplementary Tables

Paper: PMC5335658
